Paper: PMC8253095 (part 1 of 2)
Gene lists read by software from the paper's tables and supplementary files (Rummagene). Names were converted to human gene symbols, whatever the organism studied; row order is not kept.

Column: MOL2-15-1942-s005.xlsx-gene_lists-Genes_associated_with_H3K27ac-positive_sample_selective_AR_sites
Caption: by identifying the closest gene (within 20 kb) for each site (Fig. 4A, Table **S2**)  Table S2. Genes associated with H3K27ac‐positive sample selective AR sites and their respective Ingenuity Pathway Analysis Top Canonical Pathways and Upstream Regulators  Click here for additional data file
Genes (343): AAAS, ACSF2, ACSL1, ADSS2, AGTRAP, AKT2, ALDOA, ALS2CL, AMACR, ANG, ANKRD13A, ANP32A, ANXA7, APAF1, APPL1, ARFGAP3, ARID5A, ARMC5, ATP1B1, ATP6V0A1, ATP7B, BAIAP2, BAZ2A, BCL3, BCL9L, BFSP1, BHLHE40, BLTP3B, BMPR1A, BRD2, BTBD3, BTG2, C11orf58, C1QTNF6, C1S, C1orf116, C5orf24, C8orf58, CACFD1, CALM1, CAMK2D, CAP2, CARHSP1, CAV1, CBLN3, CBX8, CCDC57, CCDC88C, CCP110, CD44, CD59, CDHR2, CDK12, CDK16, CDK2AP2, CDK6, CFAP92, CHD4, CHKB, CHMP2A, CHSY1, CIRBP, COMTD1, CPEB2, CRAT, CREM, CSRNP1, CTDSP2, DCAF7, DDHD1, DECR2, DENND4A, DGKA, DNAJB1, DNAJB11, DNAJB12, DRC8, ECI1, EGR3, EIF4A3, EIF5, EIF5A, ENSA, EPHA4, ESRP2, ETF1, F2RL1, FASN, FBXL14, FBXO31, FDFT1, FGFBP3, FHOD1, FOSB, FOXC1, GFM2, GK5, GLRX2, GLUD1, GPT, GSTA3, GTPBP1, GTPBP3, H1-2, H2BC5, H3C3, HDAC7, HDDC3, HEBP1, HEBP2, HEXIM1, HMGN1, HNRNPAB, HNRNPF, HOOK3, HOXB2, HPS6, HSD17B14, HSPA4L, HSPB1, ICAM1, ID3, IGF2BP2, IMPDH1, INPP5F, ISCU, ITPR3, KARS1, KAT2B, KAZALD1, KCNN1, KEAP1, KLHDC2, KLHL22, KLHL5, KPNA4, LAMB2, LCMT2, LIMK2, LMCD1, LOXL3, LPGAT1, LRATD1, LSM5, MAFB, MAGIX, MAML3, MARK1, MBLAC1, MDK, MDM2, MECOM, METTL23, MFNG, MGST1, MIB2, MIP, MKNK2, MLLT3, MLLT6, MPND, MRAS, MRPL36, MT2A, MYC, NAB1, NADK, NCBP1, NFIA, NFIL3, NKX3-1, NNMT, NOTCH3, NOTUM, NOXO1, NPTN, NR1D1, NR4A2, NUP210, OCEL1, OGFOD2, ORMDL2, OSGIN2, PAIP2, PCBD1, PCYT2, PDE6A, PDHX, PDPK1, PDS5B, PHF11, PHF13, PHIP, PIGL, PIK3C2B, PITPNM1, PLEC, PLEKHH3, PLXNB2, PLXND1, PNKP, PNRC2, POC1B, POGLUT1, PPM1B, PPM1M, PPP1R15A, PPP1R18, PPP1R1B, PPP1R35, PPP1R9B, PPP4R2, PPTC7, PRDX6, PRKCD, PRKD1, PRKDC, PRPF40A, PRXL2B, PSME1, PSME3, PTBP1, PTK6, PTMA, QKI, RAB7A, RAI1, RARG, RASSF3, RASSF6, RFX7, RHBDF2, RHOB, RILP, RIPK1, RNF126, RNF13, RNF169, RNF187, RNF213, RNF34, RNF44, RNPEPL1, RPL36, RPL7L1, RPL8, RPN2, RPS5, RRBP1, RUVBL2, RXRA, SATB1, SEC23A, SERF2, SERPINA1, SERPINA3, SERPINB6, SET, SHF, SIM2, SIRAL2, SIX4, SLC12A9, SLC19A1, SLC25A6, SLC26A3, SLC2A10, SLC39A1, SLC47A2, SLC5A1, SLC9A1, SLC9A5, SLCO1B3, SLFN5, SMAD7, SMU1, SOCS3, SP2, SPDEF, SS18, STIP1, STX4, SUPT3H, SYNGR2, SYNJ2, TACC2, TADA2A, TASOR, TATDN1, TBC1D10B, TBK1, TBX3, TC2N, TET2, TET3, TFEB, TGOLN2, THRB, TLE2, TM9SF1, TMBIM6, TMEM134, TMEM141, TMEM205, TMPRSS2, TNIP1, TOM1, TP53I13, TP53RK, TRAF4, TRDMT1, TRIM28, TRIM47, TRIM8, TSPAN4, TWIST1, TXNRD2, TYW2, TYW5, UBA5, UNC50, USP13, USP39, USP48, UVRAG, VASP, WDR5, WHR1, WIPI1, WWP1, ZBTB38, ZBTB7A, ZBTB7B, ZC3H4, ZFYVE21, ZIC2, ZMYM2, ZNF436, ZNF48, ZNF491, ZNF512B, ZNF623, ZNF629

Column: MOL2-15-1942-s005.xlsx-gene_lists-Unnamed_1
Genes (857): AACS, ABCA1, ABCB5, ABCE1, ABI3, ACADL, ACSF3, ACSS1, ACTG1, ACTN1, ACYP2, ADAM2, ADAM9, ADAMTS1, ADAMTSL1, ADARB1, ADH7, ADORA3, ADRB2, AGR2, AGR3, AHCYL1, AHNAK, AHNAK2, AKAP12, AKAP17A, AKAP8, AKAP9, AKR7L, AKT1, AKT3, AKTIP, ALCAM, ALDH1A3, ALDH3A2, ALDOA, ALDOC, ALKBH5, AMTN, ANAPC13, ANKMY2, ANKRD10, ANKRD13B, ANKRD40, ANKRD42, ANKZF1, AP5B1, APBA1, APEH, APH1A, APH1B, APPBP2, ARAP2, ARC, ARFGAP3, ARHGAP18, ARHGAP8, ARID1B, ARID5B, ARL4C, ARSA, ASMTL, ATAD2, ATG16L2, ATP1B3, ATP2C1, ATP6V0A1, ATP6V0D2, ATP6V0E1, ATP6V1A, ATP7B, ATP9A, ATXN1, ATXN7L1, B3GAT3, B3GNT5, B4GALT4, BAIAP2, BAZ1A, BBC3, BBX, BCAR1, BCAS3, BCL11A, BEND4, BFAR, BHLHE40, BMAL2, BNIP2, BPHL, BPNT2, BPTF, BRAF, BRD3, BRI3, BSG, BSND, BTG3, BTN3A3, C10orf95, C12orf60, C16orf46, C1QTNF6, C1S, C1orf116, C1orf226, C2orf15, C2orf69, C2orf72, C4orf36, C5orf34, C6orf132, C6orf62, C9orf152, CA13, CAB39, CACNG4, CALM1, CALM2, CAMSAP1, CAPN11, CAPZA1, CASP6, CASP9, CBS, CBX3, CBX4, CCDC136, CCDC40, CCDC71L, CCDC85B, CCND1, CD3G, CD46, CD82, CD9, CDC42BPA, CDC42BPB, CDC42EP3, CDC5L, CDK14, CDK19, CDKN1B, CDNF, CDON, CDR2L, CEP104, CEP20, CEP57, CEP95, CERK, CHCHD2, CHKB, CHMP4B, CHMP4C, CHORDC1, CITED2, CKB, CLASP1, CLDN1, CLDN12, CLDN8, CLIP4, CLK1, CLSTN1, CNOT7, COMMD7, COPG1, COPG2, COPS7A, CORO6, COX16, COX17, COX6A1, COX7A2L, CPEB4, CPNE3, CRYZL1, CSNK1D, CSNK1E, CSPP1, CSRNP1, CTBS, CTDSPL, CUX2, CXCL2, CYP4F8, DBI, DCAF11, DCAKD, DDHD1, DDI2, DDX1, DDX5, DEDD2, DEFB1, DENND3, DHRS13, DLD, DLL4, DLX5, DNAJB1, DNAJC30, DNAL1, DPP7, DTNA, DTNBP1, DYNC1H1, EAPP, ECH1, EDF1, EDN2, EEF2K, EEIG1, EEPD1, EFCAB11, EGLN3, EHF, EIF2B2, EIF3B, EIF3F, EIF4E, EIF4H, ELF3, EMG1, EML4, ENO1, ENSA, ENTPD2, EOMES, EPHA4, EPOR, EPS15, ERCC1, ERV3-1, ESYT2, ETAA1, ETFA, EVX2, EXOC4, EXTL2, F5, FABP5, FAM167A, FAM174C, FAM220A, FAM3D, FANCM, FAR1, FAT4, FBLN1, FBRSL1, FBXL15, FBXO21, FBXO38, FBXO44, FBXW8, FGD6, FGF7, FGFR1, FIS1, FKBP14, FLNC, FLVCR2, FNBP1, FNTB, FOLH1, FOXJ1, FOXJ3, FOXP1, FPR3, FSTL1, FUZ, GADD45B, GADD45G, GALNT2, GALT, GAN, GAPDH, GARRE1, GATA2, GBGT1, GDF9, GET4, GINS4, GK5, GLB1L2, GLIS2, GLS, GLTP, GLYCTK, GNAI1, GNAQ, GNB1, GNB4, GNG12, GNLY, GOLGA2, GPN3, GPR137C, GPR37L1, GPR68, GPRIN2, GPX4, GRB10, GRHL1, GRIN1, GSR, GTF2I, GUCA1B, H2BC5, H4C1, H6PD, HBP1, HDLBP, HEBP2, HEPH, HES6, HEY1, HIBADH, HIPK2, HIVEP2, HMGCR, HMGCS2, HMGN2, HNRNPC, HNRNPM, HNRNPU, HOOK3, HOXA13, HRC, HS2ST1, HSP90AB1, HTATIP2, HUS1, HYAL2, IBA57, IER2, IER5L, IFT20, IFT80, IKZF2, INO80D, IP6K3, IRF2BP1, IRF2BPL, ITGA5, ITGA6, ITGB1, ITM2B, ITPK1, JAGN1, JAK2, JMJD6, JMY, KAT2B, KATNIP, KCNAB1, KCP, KCTD20, KDELR2, KDM5C, KLF11, KLF4, KLF6, KLHL2, KLHL29, KLHL8, KPNA1, KRT12, LAMC1, LAPTM5, LCLAT1, LDAF1, LDB1, LDHA, LDHC, LENG8, LENG9, LEP, LGALS3, LIMD1, LMBR1, LMLN, LONRF2, LPAR1, LPAR5, LPCAT3, LPGAT1, LRP4, LRPAP1, LRRC40, LRRFIP2, LYPLA2, MACF1, MAF1, MAML1, MAML3, MAN2C1, MAP2, MAP2K3, MAP3K1, MAP4K1, MAP4K2, MAPK3, MAPKAP1, MAPKAPK2, MAPKAPK3, MARVELD1, MAT2A, MATR3, MBD5, MECOM, MED12L, MED13, MED13L, MED25, MEGF9, MEIG1, MICALL1, MKNK2, MKRN1, MLLT3, MMP15, MOCS2, MON1B, MPP2, MRPS23, MRPS25, MRPS28, MSMO1, MTCH1, MTFP1, MTFR1, MTMR8, MTMR9, MTNAP1, MTOR, MXI1, MYC, MYL12B, MYO1B, MYO1C, NAAA, NAALADL2, NANS, NAPA, NCK2, NCKAP1, NCLN, NCOR2, NDRG1, NDUFS7, NEIL2, NEK3, NFATC3, NFATC4, NFIA, NFIC, NFIL3, NFYA, NFYB, NHSL3, NIBAN1, NIN, NMD3, NOP16, NOTCH1, NPDC1, NPNT, NR1I2, NRIP1, NSFL1C, NSMAF, NT5C2, NT5DC3, NUAK2, NUCLEOLIN, NUDT8, NUFIP2, NUMB, NUP205, NUTF2, ODF2, OLFML2A, OMA1, OPHN1, OSBPL3, OSCAR, OSR2, OTUD7B, OXSM, PABPC1, PACS1, PACS2, PACSIN2, PACSIN3, PAG1, PANK4, PAWR, PAX9, PCBP3, PCCA, PCM1, PCMTD1, PCNP, PDE3A, PDF, PDGFB, PDIA5, PDIK1L, PDK4, PDLIM1, PDLIM5, PDS5A, PDZD8, PDZRN3, PEA15, PEG10, PELI2, PEX12, PGM1, PGM2, PHB1, PHGR1, PHPT1, PIAS4, PIGH, PIGR, PIGU, PIK3CB, PITPNM3, PKIA, PLCD1, PLCH1, PLEKHF2, PLEKHG3, PLEKHH1, PLK2, PMEL, PMF1, POLD1, POLR1A, POLR2E, POLR2K, POLR3K, PPA1, PPARA, PPDPF, PPIL1, PPP2CA, PPP3R1, PPP6R3, PPRC1, PRKAR2B, PRKCA, PRKCD, PRKCH, PRNP, PROS1, PRRT3, PRSS27, PSCA, PSMC6, PSMD9, PTBP2, PTGER2, PTMS, PTPN13, PTPN4, PTPRF, PTRHD1, PTTG1IP, PURA, PUS7, PXDC1, QSOX1, R3HDM1, RAB3A, RAB3IP, RAB6B, RABGAP1, RALY, RARRES1, RASA2, RASEF, RASSF2, RASSF5, RASSF6, RBIS, RBL2, RBM27, RBM47, RBM5, RBX1, RER1, RERE, RFX3, RGL4, RGP1, RGS14, RHOBTB1, RIN2, RLIG1, RNF135, RNF138, RNF139, RNF141, RNF144B, RNF146, RNF187, RNF19B, RNF20, RNF34, RNF41, ROGDI, RPL26L1, RPLP1, RPRD1B, RPS6KA2, RPS7, RSBN1L, RTN4, RUFY1, RUFY3, RUNDC1, S100A11, SAMD4A, SAMD4B, SAPCD2, SAXO4, SCARA5, SCNN1G, SCRN1, SDC2, SDCCAG8, SEMA3E, SERBP1, SERINC5, SERTAD2, SETBP1, SETD5, SETD7, SETD9, SF3B4, SFMBT2, SFTPA2, SFXN5, SGK1, SGK3, SGPP2, SGTB, SH2D6, SH3BGRL3, SH3BP2, SIM2, SIPA1L1, SIRPA, SIRT5, SKAP2, SKIL, SLA, SLC13A1, SLC22A23, SLC22A4, SLC25A13, SLC25A29, SLC26A3, SLC2A1, SLC2A3, SLC30A1, SLC35A2, SLC35D1, SLC36A1, SLC37A1, SLC38A1, SLC39A4, SLC45A3, SLC4A7, SLC66A2, SLC7A8, SLC9A7, SLC9A9, SLCO1B3, SLCO4A1, SLMAP, SMAD1, SMAD5, SMAD9, SMAP1, SNAPIN, SNRPE, SNX10, SNX9, SOCS2, SOD2, SOX4, SOX9, SPAG16, SPATA17, SPECC1, SPICE1, SPIRE1, SPNS2, SPRY1, SPTBN2, SPTBN4, SRD5A3, SREK1IP1, SRF, SRGAP1, SRI, SRPRB, SSBP2, ST13, ST3GAL1, STARD8, STAT4, STK17A, STOM, STRBP, STUB1, STXBP6, SUDS3, SUN1, SUPT3H, SVIL, SYCE1L, SYDE2, SYMPK, SYT11, TACC2, TADA1, TAGLN2, TAPT1, TASOR, TAX1BP1, TAX1BP3, TBC1D17, TBCA, TBKBP1, TBPL1, TBX3, TBXAS1, TCERG1, TDRD1, TEAD3, TEX22, TEX264, TFR2, TGM4, THAP4, THRAP3, TIGD5, TJP2, TLE2, TM4SF4, TM9SF3, TMC5, TMCC3, TMEM123, TMEM141, TMEM204, TMEM222, TMEM245, TMEM38B, TMEM60, TMEM62, TMEM64, TMPRSS2, TNFSF15, TNIP1, TOM1L2, TPD52, TPI1, TPRN, TRA2A, TRAPPC6A, TRIM14, TRIM24, TRIM27, TRIM3, TRIT1, TRPT1, TSPAN8, TTC3, TTC6, TTC8, TTLL6, TUSC3, TXNDC12, TXNRD2, TYW1B, UBC, UBE2E1, UBE2I, UBOX5, UBR4, UGCG, USP37, USP47, USP51, UTP23, UTRN, VAMP2, VASP, VEGFA, WDR26, WDR6, WEE2, WNK1, WRAP53, WRN, WTIP, WWP1, XKR8, XPO4, XRCC3, XXYLT1, YDJC, YIPF2, YOD1, YPEL2, YWHAE, YWHAZ, ZBTB10, ZBTB35, ZBTB42, ZBTB43, ZC2HC1C, ZC3H7A, ZC3HAV1, ZC3HAV1L, ZDHHC20, ZDHHC4, ZDHHC5, ZFP90, ZFYVE16, ZFYVE21, ZNF117, ZNF143, ZNF207, ZNF277, ZNF311, ZNF34, ZNF350, ZNF410, ZNF524, ZNF525, ZNF626, ZNF682, ZNF688, ZNF704, ZNF77, ZNF821, ZNRF3, ZSWIM6

Column: MOL2-15-1942-s005.xlsx-gene_lists-Unnamed_2
Genes (1638): A2ML1, AASS, ABCA5, ABCB6, ABCC3, ABCD1, ABHD2, ABHD6, ABI1, ACAD8, ACADSB, ACAP2, ACE, ACSF2, ACSL5, ACSM1, ACTA2, ACTB, ACTG1, ACTN1, ACTR1B, ACVR1B, ACY1, ADAM15, ADAM8, ADAM9, ADAMTS3, ADAR, ADCY2, ADI1, ADK, ADRB1, ADRB2, ADRM1, ADSS2, AEBP2, AGBL5, AGPAT3, AGR3, AHCTF1, AHCYL1, AHR, AIMP1, AKIRIN2, AKT3, ALCAM, ALDH1A3, ALDH2, ALDH9A1, ALKBH5, ALPK3, AMACR, AMD1, AMHR2, AMN1, AMOTL1, AMZ2, ANG, ANKAR, ANKLE2, ANKMY1, ANKRD11, ANKRD17, ANKRD31, ANKRD35, ANKRD50, ANO9, ANXA1, ANXA2, ANXA3, ANXA5, AP1B1, AP3M2, AP5B1, APIP, APLF, APLP2, APOL4, APOO, APPL2, AQP2, AQP6, ARCN1, ARF1, ARF4, ARFGEF1, ARG2, ARGLU1, ARHGAP18, ARHGAP27, ARHGEF1, ARHGEF12, ARHGEF26, ARHGEF37, ARID1B, ARID5B, ARL4C, ARL5A, ARL6IP4, ARL6IP5, ARL8B, ARNT2, ARRB1, ARRDC3, ARSB, ART4, ASB4, ASCC1, ATAD2, ATAD3A, ATF3, ATG14, ATP11A, ATP11B, ATP1B3, ATP2C1, ATP6V0A1, ATP9A, ATXN10, AXIN1, AXIN2, B2M, B3GNT7, B4GALT3, BAD, BAG2, BAG3, BAHCC1, BAHD1, BAIAP2, BAMBI, BAZ1B, BAZ2A, BBX, BCDIN3D, BCKDHA, BCL2L12, BCL6, BCL9L, BCLAF1, BEAN1, BEND6, BFAR, BHLHE40, BIK, BLOC1S2, BLTP2, BMP1, BMP5, BMPR1B, BMS1, BNIP2, BNIP3L, BNIPL, BRD1, BRD2, BRWD1, BSCL2, BTBD3, BTG2, BTN2A2, BUB1, BYSL, C14orf119, C14orf93, C1orf116, C1orf159, C2CD4A, C3orf70, C4orf36, C8orf33, C9orf152, C9orf85, CACFD1, CADPS2, CAGE1, CALCRL, CALM1, CALML4, CALR, CAMK2G, CAMKK1, CAMLG, CAND1, CAPN2, CAPRIN1, CAPZA1, CAPZB, CARM1, CASP4, CAST, CAV1, CBLN3, CBR4, CBX4, CCDC107, CCDC13, CCDC30, CCDC40, CCDC47, CCDC6, CCDC78, CCDC88C, CCK, CCM2, CCND1, CCND3, CCNG2, CCNI, CCNL1, CCT5, CD164, CD180, CD46, CD47, CDADC1, CDC25A, CDC25B, CDC42, CDC42BPG, CDC42EP2, CDC42SE1, CDC45, CDC50B, CDCA4, CDH1, CDHR2, CDIPT, CDK12, CDK13, CDK17, CDK5RAP3, CDK6, CDKN1B, CDKN1C, CDKN2A, CDKN2B, CDKN2C, CELSR1, CENPN, CENPQ, CEP68, CEPT1, CES3, CFAP68, CFAP92, CGN, CHAF1A, CHD4, CHID1, CHKA, CHMP1B, CHRNA5, CHST10, CHURC1, CIRBP, CKAP4, CLCF1, CLCN6, CLDN8, CLEC2B, CLIC1, CLK1, CLK3, CLMN, CLSTN1, CMIP, CMTM4, CMTM6, CNBP, CNDP2, CNNM4, CNOT12, CNOT7, CNOT8, COASY, COBLL1, COG2, COG8, COIL, COL12A1, COMMD1, COMMD3, COMMD7, COMT, COPB1, COPS7A, COPS7B, COQ5, CORO1C, COTL1, CPD, CPEB3, CPEB4, CPNE5, CPT1A, CPT2, CRABP2, CREB3L2, CREBL2, CREBRF, CREBZF, CRIM1, CRIP1, CRYBG3, CSNK1A1, CSNK1D, CSRP1, CSTF3, CTCF, CTNNBIP1, CTNND1, CTSB, CTSH, CTSO, CTTN, CUEDC1, CUX1, CWC27, CX3CR1, CXADR, CXCL17, CXCL2, CXXC1, CYB561, CYB5A, CYB5R3, CYP7B1, DACH1, DAD1, DAG1, DAGLA, DBT, DCAF5, DCAKD, DCBLD1, DCBLD2, DCLRE1B, DCN, DCTN1, DCTN6, DCUN1D1, DCUN1D4, DCXR, DDIT4, DDN, DDX17, DDX3Y, DDX50, DECR1, DENND10, DENND11, DENND1B, DENND2B, DENND4A, DENND4B, DENND5A, DERA, DGCR2, DGKA, DGKZ, DHODH, DHRS4, DHRS7, DHRS7B, DHX29, DHX38, DIAPH1, DIMT1, DIPK2A, DIS3L, DLD, DLG5, DLGAP2, DLX2, DNAJA1, DNAJA3, DNAJB14, DNAJC13, DNAJC19, DNAJC21, DNAJC5B, DNASE1, DNMBP, DOCK3, DOCK5, DONSON, DPAGT1, DPP8, DPY19L1, DPY19L3, DSP, DTD1, DTNB, DTX4, DYNLT1, DYRK3, E2F3, EBF2, EDARADD, EDEM3, EEF1B2, EFHD1, EFNA1, EFR3A, EHF, EIF1AD, EIF2AK1, EIF2B5, EIF3E, EIF4G2, ELAPOR2, ELK3, ELMO2, ELOVL5, EML3, EML4, EMP1, ENAH, ENDOU, ENTPD4, EPC1, EPC2, EPHA6, EPM2AIP1, EPN2, EPS15L1, ERAP1, ERBB2, ERN1, ERRFI1, ESRP1, ESRP2, ETF1, ETHE1, ETNK2, ETV4, ETV6, EWSR1, EXOSC6, EYA2, FADS2, FAF1, FAM107B, FAM111B, FAM120B, FAM133B, FAM168A, FAM3B, FAM53B, FANCA, FAR2, FAS, FAT1, FAT4, FBXL14, FBXL3, FBXO10, FBXO11, FBXO22, FBXO28, FBXO48, FBXO9, FBXW4, FCAMR, FGD2, FGF7, FGFR3, FGFRL1, FHIP2A, FIRRM, FKBP11, FLNB, FMO3, FMOD, FNBP1, FNDC4, FNIP1, FOLH1, FOLR2, FOSL2, FOXA1, FOXJ3, FOXO1, FOXO6, FOXRED1, FRAS1, FRYL, FSCN2, FSTL1, FSTL3, FUT8, FXYD1, FYCO1, FYRD1, FYTTD1, FZR1, GALM, GALNT10, GALNT2, GANC, GART, GAS2L1, GASK1B, GATAD2A, GBP3, GCHFR, GCNT2, GDE1, GDF7, GDPD5, GEMIN2, GEMIN5, GGCT, GGT1, GHR, GJC1, GLYATL1, GMDS, GMFB, GNA13, GNAQ, GNB1L, GNB2, GOLGA3, GOLGA8B, GOLGB1, GPATCH1, GPC1, GPD2, GPR137B, GPR156, GPR157, GPR160, GPR37L1, GPT2, GREB1L, GRHPR, GSDMB, GSN, GSR, GSTA3, GSTA4, GSTO1, GTF2I, GTF3C1, GTPBP10, GTPBP3, H1-0, H1-10, H1-2, H2AC25, H2AC7, H2AJ, H2AX, H2BC15, H2BC17, H2BC9, H4C11, H4C2, HABP4, HAGHL, HAS3, HAUS8, HDAC7, HEATR5A, HEBP1, HECTD2, HECTD3, HEMK1, HERC1, HERPUD1, HEY1, HHIPL1, HIBADH, HIGD1A, HINT3, HIPK3, HIVEP1, HK2, HMG20B, HMGA1, HMGN4, HMGXB3, HMOX2, HNMT, HNRNPA1L2, HNRNPA2B1, HNRNPF, HNRNPH3, HOXB5, HOXC8, HPS4, HPS5, HPS6, HRAS, HRC, HSD17B6, HSD17B7, HSP90AA1, HSP90AB1, HSPA8, HSPA9, HSPD1, HTRA4, HUS1, ID3, ID4, IDE, IDH2, IER2, IER5, IFFO1, IFFO2, IFITM1, IFITM3, IFNGR2, IFT140, IFT46, IFT57, IFT70A, IGFBP2, IGHMBP2, IKZF3, IKZF4, IL11RA, IL17RE, IL2RB, IL5, ILF3, INO80D, INPPL1, INSIG1, INTS3, INTS8, INVS, IP6K1, IP6K2, IQGAP2, IQSEC1, IREB2, IRF2BP2, IRS2, IST1, ISYNA1, ITCH, ITGAV, ITGB1, ITGB5, ITM2B, ITPKA, ITPKC, ITPR1, ITPR2, KANSL1L, KAT2B, KAT5, KAT6B, KAZALD1, KCMF1, KCNJ11, KCNJ14, KCNN4, KCTD2, KDELR3, KDM2B, KDM6B, KIF13A, KIF13B, KIF27, KIF2C, KIFC1, KLC2, KLF11, KLF12, KLF13, KLF16, KLF4, KLF5, KLF6, KLF9, KLHDC4, KLHL15, KLHL22, KLHL35, KLHL38, KLK2, KRABD5, KREMEN1, L3MBTL2, L3MBTL3, LAMA5, LAMB1, LAMB2, LAMB3, LARP1, LARP1B, LBR, LCORL, LCP1, LDB1, LDLR, LEAP2, LENG9, LGALS1, LGR4, LHX9, LIG3, LIMK1, LIN7B, LIPH, LMAN2L, LMBR1, LMBR1L, LMO3, LMOD3, LNX2, LONRF2, LOXL1, LRCH3, LRCH4, LRIG3, LRP6, LRRC1, LRRC28, LRRC37B, LRRC73, LRRC8B, LRRFIP2, LRSAM1, LTBP2, LTBP3, LTN1, LUC7L3, LURAP1L, LYL1, LYRM1, LZTS2, MAEA, MAGI3, MAGIX, MAML3, MAN1A1, MAN1A2, MAN2A2, MANSC1, MAP2K7, MAP3K1, MAP3K14, MAP3K3, MAP3K5, MAP3K8, MAP3K9, MAPK1, MAPK11, MAPK14, MAPK9, MAPKAPK3, MARCKSL1, MARK2, MARK3, MAT2B, MATN3, MB, MBD3, MBNL2, MBOAT1, MBTPS1, MCFD2, MCM3, MCM5, MCRS1, MCU, MDGA1, MDH1, ME1, MED22, MED24, MED26, MED7, MEF2A, MEST, METRN, METRNL, METTL21A, METTL9, MEX3C, MGLL, MICAL2, MIDN, MIER1, MINPP1, MIPOL1, MIS18BP1, MKKS, MKLN1, MLEC, MLH3, MLLT3, MLPH, MMACHC, MMP15, MNAT1, MOB2, MOGAT2, MON1B, MOXD1, MPG, MPP2, MPPED2, MPV17L2, MPZL1, MRPL1, MRPL38, MRPL9, MRPS16, MRPS23, MRPS24, MRPS31, MS4A7, MSL1, MTA2, MTAP, MTFP1, MTHFD2L, MTHFR, MTHFS, MTMR9, MUC19, MX2, MXI1, MYB, MYBPC1, MYD88, MYH10, MYH9, MYL6, MYNN, MYO10, MYO1C, MYO1D, MYO1E, MYPOP, N4BP1, N4BP2, NAA50, NAP1L4, NARS2, NBN, NBR1, NCOA3, NCOA4, NCOR1, NCOR2, NDST1, NDUFC1, NDUFS8, NDUFV2, NEDD4, NEDD4L, NEK3, NEK5, NEO1, NFAM1, NFATC1, NFE2L1, NFE2L2, NFIA, NFIC, NFIX, NFKBIE, NFKBIL1, NFU1, NGDN, NHLRC3, NHSL1, NIBAN2, NIN, NINJ1, NIPBL, NKAPL, NME2, NNMT, NOBOX, NOL7, NOLC1, NOSTRIN, NPAS3, NPL, NPM1, NPNT, NPR3, NR1I2, NR2C2, NR2F2, NR3C2, NR4A1, NRARP, NRIP1, NRP1, NSFL1C, NSMAF, NSMCE4A, NT5C2, NT5DC1, NT5DC3, NUAK1, NUAK2, NUBP1, NUCKS1, NUDT16, NUDT22, NUDT9, NUFIP1, NUMB, NUP98, NUPR1, NWD1, OAZ1, OCEL1, OCLN, ODAM, OGFOD2, OGFR, OGFRL1, OPHN1, OPRK1, ORC5, ORC6, OSBP2, OSGEPL1, OSGIN2, OSMR, OSTF1, OTUB1, OTUD7B, OXCT1, P2RY2, P4HA1, P4HA2, PACS1, PACS2, PACSIN2, PAICS, PAIP2B, PAK2, PANX2, PAOX, PAPOLG, PARD6B, PARP11, PARP15, PAWR, PBLD, PBRM1, PBX1, PBXIP1, PCBD1, PCBP1, PCBP2, PCDHB1, PCDHGA4, PCF11, PCGF2, PCID2, PCIF1, PCM1, PDCD4, PDCD6IP, PDE11A, PDE3A, PDE3B, PDF, PDGFRB, PDHX, PDIA5, PDLIM1, PDLIM4, PDLIM5, PDS5B, PDXK, PEAK1, PELI1, PERP, PEX10, PFKFB2, PFKFB4, PFKL, PFKP, PGM1, PGM2L1, PGS1, PHACTR4, PHAF1, PHC2, PHC3, PHF10, PHF21A, PHF8, PHIP, PHYHIP, PI4K2B, PIAS3, PICALM, PIEZO1, PIK3IP1, PIK3R4, PIRT, PKIA, PKMYT1, PKN2, PKP2, PLA2G12A, PLA2G3, PLAAT3, PLEKHA1, PLEKHA4, PLEKHA8, PLEKHB2, PLEKHF1, PLEKHF2, PLEKHG3, PLEKHH1, PLEKHO2, PLXDC1, PLXDC2, PM20D2, PMM1, PMVK, PNP, PNPLA2, PNPLA3, POGLUT3, POLDIP3, POLR1C, POLR1G, POLR2B, POLR3A, POLR3E, POM121L2, POPDC2, PPCDC, PPDPF, PPFIBP1, PPIL6, PPM1A, PPM1H, PPP1R10, PPP1R12A, PPP1R14B, PPP1R15B, PPP1R1B, PPP1R37, PPP1R3B, PPP1R9A, PPP2R5C, PPP3CA, PPP6R3, PPRC1, PRCP, PRDM1, PRDM10, PRDX3, PRDX5, PRDX6, PRICKLE2, PRICKLE4, PRIM2, PRKAA2, PRKAB1, PRKAR2B, PRKD2, PROM2, PROX2, PRPF39, PRR12, PRR14L, PRR3, PRR4, PRR5, PRRC2C, PRSS23, PSMA1, PSMB2, PSMD9, PTBP3, PTCH1, PTGES3, PTK7, PTMS, PTOV1, PTPMT1, PTPN2, PTPRJ, PTPRK, PTTG1IP, PUM1, PWWP2B, QRICH1, QSER1, RAB13, RAB20, RAB21, RAB27A, RAB2B, RAB33B, RAB3IP, RAB40C, RAD51, RAD9A, RAF1, RAI1, RALA, RALGAPA2, RANBP3L, RAP2B, RARRES2, RASA1, RASA2, RASEF, RASGEF1B, RASIP1, RASSF6, RB1CC1, RBBP7, RBM26, RBM3, RCBTB1, RDH11, RDX, REEP3, REPS1, RERE, REV1, RFC1, RFESD, RFK, RFPL1, RFX3, RGS1, RGS10, RGS2, RGS3, RHEB, RHOH, RIMKLB, RIMS2, RIN2, RIPK4, RLIG1, RMI1, RNASE2, RNASEH2C, RND1, RNF10, RNF112, RNF121, RNF130, RNF135, RNF138, RNF141, RNF145, RNF146, RNF213, RNF24, RNF34, RNF43, RNF8, RNFT1, RNPEP, ROR1, RORC, RPH3AL, RPL23, RPL27A, RPL3, RPL4, RPL6, RPL7L1, RPRD1B, RPRD2, RPS26, RPS5, RPS6KC1, RPS9, RRBP1, RREB1, RRP1, RRP15, RSAD2, RSRC1, RTF1, RTN1, RTN4, RUNDC3B, RXRA, SACK1E, SACM1L, SAMD13, SAMD4A, SATB1, SBF1, SBK1, SCAF11, SCAMP3, SCARB1, SCCPDH, SCIN, SCPEP1, SCUBE3, SDCBP, SDCCAG8, SEC23A, SEC23B, SEC23IP, SEC24A, SECISBP2L, SEH1L, SEL1L, SEMA4A, SEMA4B, SEMA7A, SENP3, SEPHS1, SERF2, SERINC5, SERPINB6, SETD1A, SETD1B, SETD5, SETD7, SETDB2, SETMAR, SFN, SFPQ, SFXN4, SGMS1, SGPL1, SH3BGRL2, SH3BP5, SHB, SHC2, SHISA6, SHROOM3, SIM2, SIN3A, SIRT7, SKOR1, SKP1, SLAIN2, SLC10A7, SLC16A5, SLC18B1, SLC19A1, SLC1A1, SLC22A4, SLC22A5, SLC24A1, SLC25A25, SLC25A45, SLC25A6, SLC26A4, SLC27A5, SLC2A1, SLC2A12, SLC30A7, SLC35H1, SLC37A2, SLC37A3, SLC38A2, SLC38A3, SLC38A9, SLC39A6, SLC39A8, SLC39A9, SLC44A2, SLC44A3, SLC50A1, SLC52A3, SLC5A1, SLC5A2, SLC5A6, SLC61A1, SLC75A1, SLC7A5, SLC7A6, SLC9A2, SLC9A9, SLCO1B3, SLCO2A1, SLCO5A1, SLITRK5, SLMAP, SLTM, SMAD3, SMAD5, SMAD7, SMARCA2, SMARCC1, SMARCE1, SMG9, SMPD1, SMPDL3A, SMU1, SNAP23, SNAP29, SNN, SNRPE, SNURF, SNX1, SNX10, SNX13, SNX19, SNX22, SNX32, SNX9, SOWAHA, SOX4, SP1, SP100, SP110, SP3, SPAG4, SPATA2, SPATA6L, SPATS2, SPATS2L, SPECC1L, SPIRE2, SPMIP4, SPRED1, SPRED2, SPTBN2, SPTLC2, SPTSSA, SQLE, SRCIN1, SRGN, SRI, SRPK1, SRRM1, SRSF6, SRSF8, SSR3, ST14, ST18, ST3GAL2, ST8SIA1, ST8SIA6, STARD3, STARD7, STAT2, STAT3, STAU1, STAU2, STEAP1, STEAP2, STK3, STK38L, STK40, STOML1, STX3, STX6, STXBP5, STYX, SUGP1, SUGP2, SUPT4H1, SURF4, SUSD2, SWAP70, SYDE2, SYNCRIP, SYNE2, SYNRG, SYS1, SYT17, SYT7, SYTL2, SYTL3, TAB3, TAF10, TAF15, TAF4, TAF6L, TAGAP, TALDO1, TANC1, TAPBP, TARS1, TASOR, TAX1BP1, TBC1D10C, TBC1D12, TBC1D2, TBC1D4, TBC1D9B, TBCA, TBL1XR1, TBPL1, TBX3, TC2N, TCF25, TCF4, TCF7L2, TCP11L2, TDRD10, TESK2, TET2, TET3, TEX2, TF, TFCP2, TFE3, TFF3, TGFBR1, THRA, THRAP3, THRB, THYN1, TIAL1, TIMM17A, TIMM22, TJP1, TK2, TLCD5, TLE4, TLR5, TM4SF18, TM7SF2, TM9SF1, TM9SF3, TMA16, TMC4, TMC5, TMC8, TMCC1, TMED3, TMEM11, TMEM116, TMEM131, TMEM132A, TMEM135, TMEM170A, TMEM184B, TMEM187, TMEM192, TMEM218, TMEM231, TMEM25, TMEM63B, TMEM64, TMPRSS11E, TMPRSS2, TMPRSS3, TMSB4X, TMSB4Y, TNFAIP8, TNFRSF10A, TNFRSF19, TNFRSF1A, TNFSF10, TNPO1, TOB1, TOMM34, TP53INP1, TPCN1, TPD52, TPD52L2, TPP2, TPRN, TRABD, TRAF3IP3, TRAF4, TRAF6, TRAFD1, TRAK1, TRAM1L1, TRANK1, TRAPPC2L, TRAPPC4, TRERF1, TRHDE, TRIM22, TRIM25, TRIM27, TRIM35, TRIM47, TRIP11, TRPC4AP, TRPS1, TRPV6, TSC22D2, TSKU, TSPAN13, TSPAN5, TSPAN8, TSPO, TSR1, TST, TTC23, TTC32, TTLL7, TUBA1B, TUBGCP3, TUBGCP6, TUG1, TUSC3, TWF1, TXN2, TXNL4B, TYW2, U2AF2, UACA, UBE2D3, UBE2E1, UBE2H, UBE2N, UBE2V1, UBE3C, UBQLN4, UBR2, UBR4, UBR5, UBTF, UBXN1, UGP2, UNC13D, UNG, UQCRC2, USF1, USHBP1, USP25, USP3, USP34, USP38, USP5, USP6NL, USPL1, VCP, VDAC1, VGLL4, VMA22, VPS11, VPS13D, VPS33A, VPS37B, VPS37C, VPS41, VPS54, VPS8, VSIG10, WASF3, WBP1, WDR12, WDR25, WDR27, WDSUB1, WNT7B, WSB1, WSB2, WWC3, XBP1, XRCC3, XRCC5, XTBD1, YAP1, YBX1, YES1, YIF1A, YJU2B, YPEL5, YTHDF2, ZBED11, ZBTB1, ZBTB34, ZBTB39, ZBTB41, ZBTB42, ZBTB45, ZBTB5, ZBTB7A, ZC3H10, ZC3H15, ZC3H4, ZDHHC14, ZDHHC7, ZFAND5, ZFAND6, ZFAT, ZFHX2, ZFHX3, ZFP30, ZFP82, ZFPM1, ZFR, ZFYVE19, ZHX1, ZHX3, ZKSCAN1, ZKSCAN3, ZMYM2, ZMYND19, ZMYND8, ZNF148, ZNF227, ZNF281, ZNF311, ZNF326, ZNF341, ZNF367, ZNF398, ZNF43, ZNF467, ZNF503, ZNF518A, ZNF568, ZNF576, ZNF583, ZNF589, ZNF592, ZNF611, ZNF627, ZNF628, ZNF668, ZNF670, ZNF680, ZNF688, ZNF704, ZNF770, ZNF775, ZNF787, ZNF827, ZNF91, ZNHIT2, ZNRF3, ZRANB2, ZSCAN21
